Paper: PMC10261105
Source: Rummagene, which extracts columns of genes from supplementary tables. Genes are given as human symbols even where the study used another organism, and not in the table's order.

Column: 41419_2023_5847_MOESM12_ESM.xlsx-Sheet0-Table_S4_Gene_annotation_of_TG2-correlated_genes_in_HCC_TCGA_PanCancer_Atlas_using_IPA_platform
Caption: Bio, Otsu, Japan. The primer sequences used in this study was summarized in Table **S2**  Table S4
Genes (706): A4GALT AAAS ABI3 ABLIM3 ABRAXAS1 ACBD6 ACKR3 ACTN2 ADAM12 ADAM19 ADAM28 ADAMDEC1 ADAMTS1 ADAMTS15 ADAMTS2 ADAP2 ADGRE2 ADORA3 ADRA2A AGBL5 AHNAK2 AKTIP ALDH1L2 ALOX5 ALOX5AP ALPK1 ALPL AMIGO2 AMZ1 ANKRD16 ANOS1 ANTXR1 ANXA1 ANXA5 APBB1IP APCS APOBEC3C APOL1 APOL3 APOL6 ARF4 ARFGAP2 ARFGAP3 ARHGDIB ARL11 ARL14 ARPC1B ASAH1 ASPG ASPSCR1 ATP23 ATP2B4 ATP8B4 AXL B2M B4GALT1 B4GAT1 BACE2 BASP1 BCL2A1 BCL3 BCO1 BEND6 BIRC3 BMAL2 BNC2 C1QB C1QC C1QTNF1 C1R C1S C2CD4A C3AR1 C5AR1 C8G CA12 CA2 CACNA1C CARD6 CASC3 CASP4 CCDC117 CCDC142 CCDC15 CCDC34 CCDC68 CCDC71L CCDC80 CCHCR1 CCL11 CCN4 CCN5 CCNB1IP1 CCRL2 CD163 CD300A CD300C CD38 CD40LG CD44 CD53 CD55 CD68 CD74 CD86 CD93 CDA CDAN1 CDH11 CDPF1 CEL CELF2 CEP95 CERS4 CFI CGAS CHEK1 CHKA CHRDL2 CHST11 CHSY3 CIITA CLEC2B CLEC7A CLIC2 CMKLR1 CMPK1 CNDP2 COIL COL14A1 COL1A1 COL1A2 COL22A1 COL3A1 COL5A1 COL8A1 COL8A2 COQ10B COX20 CP CPM CPXM2 CPZ CR1 CREB3L1 CREB3L3 CRISPLD2 CRP CSF1 CSF1R CSF2RB CSF3R CSRNP1 CTHRC1 CTNNBIP1 CTSL CTSS CTTNBP2NL CXCL1 CXCL2 CXCL3 CXCL5 CXCL6 CXCL8 CYBB CYP21A2 DAB2 DBP DENND3 DERL1 DHODH DKK2 DLL1 DNAH5 DOCK10 DOCK2 DOCK8 DUOX2 DUOXA2 DUSP4 DUSP5 EEFSEC EFEMP1 EGR2 EGR3 EHD2 EHMT2 EIF4E3 EIF4EBP2 ELF3 EMB ENDOD1 EOGT EPB41L3 ERAL1 ERGIC1 ETS1 ETS2 ETV6 EVI2A EVI2B EXOC7 F13A1 FAN1 FAP FAR2 FBN1 FCGR1A FCGR2A FGA FGB FGF7 FGFBP3 FGG FGL1 FGR FHL2 FLI1 FMOD FN3KRP FNDC1 FNDC4 FOSL1 FOXA2 FOXRED2 FPR1 FPR3 FRS3 FURIN FXYD5 FYB1 GAB3 GAL3ST4 GALNT7 GAS6 GBGT1 GCH1 GDA GEM GFPT2 GIMAP4 GIMAP6 GK GK3 GLI2 GLIPR1 GLRX GNA15 GNB4 GNG2 GOLM1 GOLPH3 GPANK1 GPR132 GPR180 GPR34 GPR65 GPR68 GPR82 GPRIN3 GPSM3 GREB1 GSKIP GSN GTF2H4 GTF3C5 GUCY1B1 HACD4 HAMP HAPLN3 HAUS4 HAVCR2 HCAR2 HCAR3 HCK HCLS1 HEG1 HELB HEPH HIF1A HIGD1A HIRIP3 HIVEP3 HK1 HLA-B HLA-DMB HLA-DOA HLA-DPA1 HLA-DRA HLA-E HMOX1 HNF1A HOMEZ HOPX HOXB2 HOXB4 HP HPGD HPS5 HRH1 HSPA1L ICAM1 ID1 IFI16 IFITM1 IFITM2 IKZF1 IL11RA IL12RB1 IL15RA IL18 IL18BP IL18R1 IL18RAP IL2RA IL2RB IL32 IL4R IL6 IL7 IL7R ING5 INPP5D IP6K3 IQGAP1 IRAG1 IRAK3 IRF1 ITGA11 ITGB2 ITPR1 ITPRIPL2 JAK3 JUNB KAT14 KAT2A KCND2 KCNE1 KCNK13 KCNK3 KCNMB1 KCTD12 KDELR3 KIAA1671 KIZ KLF4 KLHDC3 KLHL6 KMO KNDC1 KYNU LAIR1 LAPTM5 LAT2 LBP LCP1 LCP2 LDAF1 LDHA LEPROTL1 LGALS3 LGALS9 LGI2 LIF LILRA2 LILRB1 LILRB4 LIMCH1 LIMK2 LOC728743 LPAR1 LPAR5 LPAR6 LRG1 LRP10 LSM14B LUM LXN LY96 LYN MAP1LC3B MAP3K5 MAP3K6 MBTD1 MCC MCUB MEDAG MEN1 METRNL MFAP5 MFSD2A MGAM MGLL MKX MLKL MMP28 MNDA MOXD1 MPC1 MPLKIP MRC1 MRC2 MS4A4A MS4A6A MS4A7 MSH5 MSN MT2A MTHFD2 MUC13 MVP MXRA5 MYH11 MYH7B MYO1E MYO1F MYOF NABP1 NAMPT NCF4 NCKAP1L NCOA7 NEFH NELFE NFAM1 NFKBIL1 NLRC4 NLRC5 NLRP3 NNMT NOCT NPAS2 NRBF2 NRF1 NT5C3B NUCKS1 ORM1 ORM2 OSGIN2 OSM OSMR P3H2 PACSIN3 PAG1 PALLD PAM PARP2 PARVG PATZ1 PBX2 PCBP3 PDCD1LG2 PDE10A PDE4B PDE4D PDPN PELI2 PF4V1 PGK1 PHLPP1 PIK3R5 PIM3 PIP4K2B PITPNM1 PLA2G2A PLA2G4A PLAU PLAUR PLB1 PLCB2 PLEKHB2 PLEKHG1 PLEKHG5 PLEKHO2 PLS3 PLSCR1 PLTP PLXDC2 PML PMM2 PMP22 PNMA2 PNRC1 POLG2 POLL POSTN PPOX PPP1R18 PPP2R5D PRDM1 PRELP PREX1 PRG4 PRKAA1 PRKCH PRNP PRPSAP1 PRR3 PRSS23 PSMB8 PTGER2 PTGIS PTGS2 PTPN22 PTPRE PXYLP1 PYGO2 RAB1A RAB20 RAB27A RAB31 RAB3C RAB5IF RAB6A RAC2 RARRES1 RASD1 RASGRP3 RASGRP4 RASL10B RASSF2 RASSF6 RBM4B RCAN2 RCSD1 RDH10 RECQL5 RGS18 RHBDL3 RHOQ RING1 RIPK3 RND3 RNF19B RPRD1B RSPO3 RUNX1 RUNX3 RXRB S100A9 SAA1 SAA2 SAA4 SAMD12 SAMD5 SAMD9L SAMSN1 SASH3 SAT1 SBNO2 SCAI SCIMP SCN1B SDCBP2 SELPLG SEMA3C SEMA6C SERPINA3 SERPINB8 SERPINB9 SETDB1 SFMBT2 SGK1 SH2B3 SHFL SHISAL1 SIDT1 SIGLEC10 SIGLEC7 SIGLEC9 SIM1 SIRPA SIRPB1 SIRPB2 SKIDA1 SLA SLAMF8 SLC16A5 SLC1A1 SLC2A4RG SLC30A7 SLC34A2 SLC35C1 SLC37A1 SLC7A7 SLC8A1 SLC8B1 SLC9A9 SMARCE1 SMIM10 SMO SMOC2 SNAI1 SOCS1 SOCS3 SOD2 SORCS2 SPATA6L SPI1 SPRY4 SPSB1 SRGN SRPX2 SSC5D ST3GAL3 ST6GALNAC4 ST8SIA4 STAB1 STAT3 STING1 STK17B STK25 STOM STS STX11 SULF1 SULF2 SUV39H1 SYN1 SYNPO2 SYT11 SYTL3 TAF11 TAGAP TAGLN2 TANC1 TBXAS1 TC2N TCAF2 TCFL5 TFEC TGFB3 THBD THBS2 THEMIS2 TIGAR TIMP1 TLR2 TLR7 TM6SF1 TMC5 TMC8 TMCO6 TMED7-TICAM2 TMEM154 TMEM156 TMEM158 TMEM163 TMEM165 TMEM169 TMEM200A TMEM263 TMEM273 TMEM45A TMEM63A TMEM71 TMEM92 TNC TNFAIP8 TNFRSF10A TNFRSF1A TNFRSF1B TNFSF13 TNFSF13B TNXB TPST1 TRIM14 TRIM21 TRIM22 TRIM24 TRIM40 TSHZ3 TSPYL5 TTC31 TYMP UBASH3B UBE2L6 USB1 VAV1 VCAN VNN1 VNN2 VSIG4 VSX1 VWA1 WBP1 WDFY2 WDR5B WIPF1 WNT1 WNT2 WNT4 YBX3 ZBED8 ZBTB14 ZBTB22 ZC3H12A ZEB2 ZFP36 ZNF358 ZNF362 ZNF469 ZNF554 ZNF599 ZNF606 ZSCAN21

Column: 41419_2023_5847_MOESM12_ESM.xlsx-Sheet0-Unnamed_2
Caption: Bio, Otsu, Japan. The primer sequences used in this study was summarized in Table **S2**  Table S4
Genes (710): A4GALT AAAS ABI3 ABLIM3 ABRAXAS1 ACBD6 ACKR3 ACTN2 ADAM12 ADAM19 ADAM28 ADAMDEC1 ADAMTS1 ADAMTS15 ADAMTS2 ADAP2 ADGRE2 ADORA3 ADRA2A AGBL5 AHNAK2 AKTIP ALDH1L2 ALOX5 ALOX5AP ALPK1 ALPL AMIGO2 AMZ1 ANKRD16 ANOS1 ANTXR1 ANXA1 ANXA5 APBB1IP APCS APOBEC3C APOL1 APOL3 APOL6 ARF4 ARFGAP2 ARFGAP3 ARHGDIB ARL11 ARL14 ARPC1B ASAH1 ASPG ASPSCR1 ATP23 ATP2B4 ATP8B4 AXL B2M B4GALT1 B4GAT1 BACE2 BASP1 BCL2A1 BCL3 BCO1 BEND6 BIRC3 BMAL2 BNC2 C1QB C1QC C1QTNF1 C1R C1S C2CD4A C3AR1 C4A C5AR1 C8G C9 CA12 CA2 CACNA1C CARD6 CASC3 CASP4 CCDC117 CCDC142 CCDC15 CCDC34 CCDC68 CCDC71L CCDC80 CCHCR1 CCL11 CCN4 CCN5 CCNB1IP1 CCRL2 CD163 CD300A CD300C CD38 CD40LG CD44 CD53 CD55 CD68 CD74 CD86 CD93 CDA CDAN1 CDH11 CDPF1 CEL CELF2 CEP95 CERS4 CFI CGAS CHEK1 CHKA CHRDL2 CHST11 CHSY3 CIITA CLEC2B CLEC7A CLIC2 CMKLR1 CMPK1 CNDP2 COIL COL14A1 COL1A1 COL1A2 COL22A1 COL3A1 COL5A1 COL8A1 COL8A2 COQ10B COX20 CP CPM CPXM2 CPZ CR1 CREB3L1 CREB3L3 CRISPLD2 CRP CSF1 CSF1R CSF2RB CSF3R CSRNP1 CTHRC1 CTNNBIP1 CTSL CTSS CTTNBP2NL CXCL1 CXCL2 CXCL3 CXCL5 CXCL6 CXCL8 CYBB CYP21A2 DAB2 DBP DENND3 DERL1 DHODH DKK2 DLL1 DNAH5 DOCK10 DOCK2 DOCK8 DUOX2 DUOXA2 DUSP4 DUSP5 EEFSEC EFEMP1 EGR2 EGR3 EHD2 EHMT2 EIF4E3 EIF4EBP2 ELF3 EMB ENDOD1 EOGT EPB41L3 ERAL1 ERGIC1 ETS1 ETS2 ETV6 EVI2A EVI2B EXOC7 F13A1 FAN1 FAP FAR2 FBN1 FCGR1A FCGR2A FCGR3A FGA FGB FGF7 FGFBP3 FGG FGL1 FGR FHL2 FLI1 FMOD FN3KRP FNDC1 FNDC4 FOSL1 FOXA2 FOXRED2 FPR1 FPR3 FRS3 FURIN FXYD5 FYB1 GAB3 GAL3ST4 GALNT7 GAS6 GBGT1 GCH1 GDA GEM GFPT2 GIMAP4 GIMAP6 GK GK3 GLI2 GLIPR1 GLRX GNA15 GNB4 GNG2 GOLM1 GOLPH3 GPANK1 GPR132 GPR180 GPR34 GPR65 GPR68 GPR82 GPRIN3 GPSM3 GREB1 GSKIP GSN GTF2H4 GTF3C5 GUCY1B1 HACD4 HAMP HAPLN3 HAUS4 HAVCR2 HCAR2 HCAR3 HCK HCLS1 HEG1 HELB HEPH HIF1A HIGD1A HIRIP3 HIVEP3 HK1 HLA-B HLA-DMB HLA-DOA HLA-DPA1 HLA-DRA HLA-E HMOX1 HNF1A HOMEZ HOPX HOXB2 HOXB4 HP HPGD HPS5 HRH1 HSPA1L ICAM1 ID1 IFI16 IFITM1 IFITM2 IKZF1 IL11RA IL12RB1 IL15RA IL18 IL18BP IL18R1 IL18RAP IL2RA IL2RB IL32 IL4R IL6 IL7 IL7R ING5 INPP5D IP6K3 IQGAP1 IRAG1 IRAK3 IRF1 ITGA11 ITGB2 ITPR1 ITPRIPL2 JAK3 JUNB KAT14 KAT2A KCND2 KCNE1 KCNK13 KCNK3 KCNMB1 KCTD12 KDELR3 KIAA1671 KIZ KLF4 KLHDC3 KLHL6 KMO KNDC1 KYNU LAIR1 LAPTM5 LAT2 LBP LCP1 LCP2 LDAF1 LDHA LEPROTL1 LGALS3 LGALS9 LGI2 LIF LILRA2 LILRB1 LILRB4 LIMCH1 LIMK2 LOC728743 LPAR1 LPAR5 LPAR6 LRG1 LRP10 LSM14B LUM LXN LY96 LYN MAP1LC3B MAP3K5 MAP3K6 MBTD1 MCC MCUB MEDAG MEN1 METRNL MFAP5 MFSD2A MGAM MGLL MKX MLKL MMP28 MNDA MOXD1 MPC1 MPLKIP MRC1 MRC2 MS4A4A MS4A6A MS4A7 MSH5 MSN MT2A MTHFD2 MUC13 MVP MXRA5 MYH11 MYH7B MYO1E MYO1F MYOF NABP1 NAMPT NCF4 NCKAP1L NCOA7 NEFH NELFE NFAM1 NFKBIL1 NLRC4 NLRC5 NLRP3 NNMT NOCT NPAS2 NRBF2 NRF1 NT5C3B NUCKS1 ORM1 ORM2 OSGIN2 OSM OSMR P3H2 PACSIN3 PAG1 PALLD PAM PARP2 PARVG PATZ1 PBX2 PCBP3 PDCD1LG2 PDE10A PDE4B PDE4D PDPN PELI2 PF4V1 PGK1 PHLPP1 PIK3R5 PIM3 PIP4K2B PITPNM1 PLA2G2A PLA2G4A PLAU PLAUR PLB1 PLCB2 PLEKHB2 PLEKHG1 PLEKHG5 PLEKHO2 PLGLB2 PLS3 PLSCR1 PLTP PLXDC2 PML PMM2 PMP22 PNMA2 PNRC1 POLG2 POLL POSTN PPOX PPP1R18 PPP2R5D PRDM1 PRELP PREX1 PRG4 PRKAA1 PRKCH PRNP PRPSAP1 PRR3 PRSS23 PSMB8 PTGER2 PTGIS PTGS2 PTPN22 PTPRE PXYLP1 PYGO2 RAB1A RAB20 RAB27A RAB31 RAB3C RAB5IF RAB6A RAC2 RARRES1 RASD1 RASGRP3 RASGRP4 RASL10B RASSF2 RASSF6 RBM4B RCAN2 RCSD1 RDH10 RECQL5 RGS18 RHBDL3 RHOQ RING1 RIPK3 RND3 RNF19B RPRD1B RSPO3 RUNX1 RUNX3 RXRB S100A9 SAA1 SAA2 SAA4 SAMD12 SAMD5 SAMD9L SAMSN1 SASH3 SAT1 SBNO2 SCAI SCIMP SCN1B SDCBP2 SELPLG SEMA3C SEMA6C SERPINA3 SERPINB8 SERPINB9 SETDB1 SFMBT2 SGK1 SH2B3 SHFL SHISAL1 SIDT1 SIGLEC10 SIGLEC7 SIGLEC9 SIM1 SIRPA SIRPB1 SIRPB2 SKIDA1 SLA SLAMF8 SLC16A5 SLC1A1 SLC2A4RG SLC30A7 SLC34A2 SLC35C1 SLC37A1 SLC7A7 SLC8A1 SLC8B1 SLC9A9 SMARCE1 SMIM10 SMO SMOC2 SNAI1 SOCS1 SOCS3 SOD2 SORCS2 SPATA6L SPI1 SPRY4 SPSB1 SRGN SRPX2 SSC5D ST3GAL3 ST6GALNAC4 ST8SIA4 STAB1 STAT3 STING1 STK17B STK25 STOM STS STX11 SULF1 SULF2 SUV39H1 SYN1 SYNPO2 SYT11 SYTL3 TAF11 TAGAP TAGLN2 TANC1 TBXAS1 TC2N TCAF2 TCFL5 TFEC TGFB3 THBD THBS2 THEMIS2 TIGAR TIMP1 TLR2 TLR7 TM6SF1 TMC5 TMC8 TMCO6 TMED7-TICAM2 TMEM154 TMEM156 TMEM158 TMEM163 TMEM165 TMEM169 TMEM200A TMEM263 TMEM273 TMEM45A TMEM63A TMEM71 TMEM92 TNC TNFAIP8 TNFRSF10A TNFRSF1A TNFRSF1B TNFSF13 TNFSF13B TNXB TPST1 TRIM14 TRIM21 TRIM22 TRIM24 TRIM40 TSHZ3 TSPYL5 TTC31 TYMP UBASH3B UBE2L6 USB1 VAV1 VCAN VNN1 VNN2 VSIG4 VSX1 VWA1 WBP1 WDFY2 WDR5B WIPF1 WNT1 WNT2 WNT4 YBX3 ZBED8 ZBTB14 ZBTB22 ZC3H12A ZEB2 ZFP36 ZNF358 ZNF362 ZNF469 ZNF554 ZNF599 ZNF606 ZSCAN21

Column: 41419_2023_5847_MOESM10_ESM.xlsx-Sheet1-Table_S2_Human_primer_sequence_used_for_real-time_PCR_in_this_study
Caption: Table S2
Genes (28): ACSL1 ACSL3 ACSL4 ACTB ALDH1A1 B4GALNT1 BHLHE40 CCNB1 CITED2 CTNNB1 DEGS1 DGAT1 DGAT2 EXT1 GAPDH HNF1B KLF6 LGALS1 LPCAT1 LPCAT3 MYCN NEU4 SMAD2 SMAD3 SMAD4 SPTLC2 ST6GALNAC4 TGM2
